Paper: PMC3429928
Gene lists read by software from the paper's tables and supplementary files (Rummagene). Names were converted to human gene symbols, whatever the organism studied; row order is not kept.

Column: 977.nxml--Name
Caption: comprehensive annotation so far reported of the 23 NBPF genes in the human genome (**Table 2**)  Predicted NBPF genes in the human genomeNBPF1NBPF2pNBPF3NBPF4NBPF5pNBPF6NBPF7NBPF8NBPF9NBPF10NBPF11NBPF25NBPF12NBPF13NBPF24NBPF14NBPF20NBPF15NBPF16NBPF23NBPF18pNBPF21pNBPF22p
Genes (12): NBPF1 NBPF10 NBPF11 NBPF12 NBPF14 NBPF15 NBPF20 NBPF3 NBPF4 NBPF6 NBPF8 NBPF9
